Gene lists read by software from the paper's tables and supplementary files (Rummagene). Names were converted to human gene symbols, whatever the organism studied; row order is not kept.

Genes (18): COL4A3, THSD4, F3, NPPB, ITGB3, IL7, PTGS1, FGF1, EDN1, TEK, F2R, MMP9, NEDD4, CCL5, CXCL16, CCN2, EDNRA, SERPINF1
Column: ijms-19-03846.nxml--Endothelial_Profile
Caption: retinal tissues. Multiple angiogenic factors and cytokines are differentially expressed in RNV and CNV (**Table 2**)  Summary of angiogenesis-related factor regulation in REC and CEC in response to hypoxiaCell proliferation andvessel maturationEDN1EFNA1F3FGF-2HIF-1αIGFBP-1IGFBP-3MDKPlGFTSP-1VEGF-AChemotaxis andcell migrationIL8ITGANITGB3ITGB5PTX3uPA

Genes (12): MDK, IGFBP1, IGFBP3, THBS1, CXCL8, EFNA1, EDN1, F3, ITGB5, PTX3, FGF2, ITGB3
Column: ijms-19-03846.nxml--Biological_Process

Paper: PMC6321100
